Source: Rummagene, which extracts columns of genes from supplementary tables. Genes are given as human symbols even where the study used another organism, and not in the table's order.

Genes (8): ERBB2, NTRK2, PIK3CA, ESR1, NTRK3, BRAF, NTRK1, RET
Column: cancers-15-05463.nxml--Gene
Caption: **Table 15**  Genomic alterations of strong clinical significance (Tier I Level A by AMP/ASCO/CAP Variant Categorization [210]) predictive for response to FDA-approved drugs in breast cancer (according to OncoKB Level of Evidence 1, 2 and R1 [209]). ESCAT scale according to [208,256]. ASCO recommendation according to [271,331] and to [292]. AGO guidelines according to [98,148]PIK3CAERBB2NTRK1NTRK2NTRK3ESR1BRAFRET

Paper: PMC10670968
